Source: Rummagene, which extracts columns of genes from supplementary tables. Genes are given as human symbols even where the study used another organism, and not in the table's order.

Genes (12): KIR2DL4, KIR2DL2, KIR2DL3, KIR3DS1, KIR2DS1, KIR3DL2, KIR3DL3, KIR2DS4, KIR3DL1, KIR2DS2, KIR2DS5, KIR2DS3
Column: gene201710a.nxml--Gene
Caption: **Table 1**  Novel alleles by gene and resolutionKIR2DL2KIR2DL3KIR2DL4KIR2DL5KIR2DP1KIR2DS1KIR2DS2KIR2DS3KIR2DS4KIR2DS5KIR3DL1KIR3DL2KIR3DL3KIR3DP1KIR3DS1

Paper: PMC5637231
